Paper: PMC3401917
Source: Rummagene, which extracts columns of genes from supplementary tables. Genes are given as human symbols even where the study used another organism, and not in the table's order.

Column: 1897-4287-4-1-28.nxml--Gene_Symbol
Caption: two analysed groups, ranked according to the statistical power of the expression change (Table **2**)  Genes differentiating between hereditary, BRCA1-positive breast cancers and sporadic tumours, selected by limma. Genes are ordered according to the fold change value and grouped into functional classes (according to Gene Ontology annotation, http://www.geneontology.org/)TOB1RTN4RABGAP1RASEFPIK3R1RAPGEF2SOS1FGFR1XRCC5THOC2ZNF638FTSJ2CAS1TPRTHIBADHSEPHS2HADH2ALAS2CLCN5RetSatCAPZA2PUM2PPP4R2ZFYVE16SIMPYME1L1AFTIPHILINMRPS16HIP2USP33TRPS1ZNF198NRIP1PTPN13HRPT2WHSC1L1CNOT2WNK1MGAPIAS4SMAD1GNA11ATF6YES1BRF2MLL---ZNF518SPFH2ZP3 /// POMZP3FLJ10287FLJ25222PAPD4MVPFLJ38426MLR1DHX30ZNF407EVE1FTOFLJ20273WDR32STRNTMEM33SCC-112GCL /// GMCL1LMOBK1BWDFY3DAPK1TU3AIFNAR2PLCG2FANCAHLA-GIL1BHLA-DOBCCL13IGLC2ARS2LCATFADS1LYZSIRT5DISC1CASTMGC10986LOC348180LOC201181
Genes (74): ALAS2, ATF6, BCAR1, BRF2, CAPZA2, CAST, CCL13, CDC73, CLCN5, CNOT2, DAPK1, DCAF10, DHX30, DISC1, ERLIN2, FADS1, FAM107A, FANCA, FGFR1, FTO, GNA11, HIBADH, HLA-DOB, HLA-G, HSD17B10, IFNAR2, IL1B, KMT2A, LCAT, LCORL, LYZ, MGA, MOB1A, MRM2, MRPS16, MVP, NRIP1, NSD3, PDS5A, PDSS1, PIAS4, PIK3R1, PLCG2, PPP4R2, PTPN13, PUM2, RABGAP1, RAPGEF2, RASEF, RTN4, SEPHS2, SH3D19, SIRT5, SMAD1, SOS1, SRRT, STRN, TENT2, THOC2, TMEM33, TOB1, TRPS1, UBE2K, USP33, WDFY3, WNK1, XRCC5, YES1, YME1L1, ZFYVE16, ZMYM2, ZNF407, ZNF518A, ZNF638
